Paper: PMC13553615
Source: Rummagene, which extracts columns of genes from supplementary tables. Genes are given as human symbols even where the study used another organism, and not in the table's order.

Column: v1.xml-Table_1-Gene_symbol
Genes (29): ABCA7, BLM, BMP2K, CENPH, CENPP, CNRIP1, CTTN, DDX11, DEK, DSCC1, EPHB4, FCGR3B, FEN1, GUCD1, HIRA, KIF15, LOXHD1, MCM6, MIS18BP1, MTMR4, NFATC2IP, PAQR4, POLE2, RAD21, RNF26, SLFN13, TAF5, TNFAIP6, TNPO3
